Paper: PMC5944590
Source: Rummagene, which extracts columns of genes from supplementary tables. Genes are given as human symbols even where the study used another organism, and not in the table's order.

Column: HEP4-2-529-s001.docx-1-Antigen
Caption: Supporting Information 1  Click here for additional data file
Genes (8): CD80, CCR5, CD4, SIGLEC1, PTPRC, CD8A, CCR2, MRC1
